Source: Rummagene, which extracts columns of genes from supplementary tables. Genes are given as human symbols even where the study used another organism, and not in the table's order.

Genes (6): C2, C7, C3, C4A, C5, C6
Column: Table1.XLSX-Sheet1-Unnamed_6
Caption: Forage Crop Research Institute, Japan Grassland Agriculture and Forage Seed Association (Table 1, Table **S1**)  The materials used in this study  Click here for additional data file

Paper: PMC5399756
